Gene lists read by software from the paper's tables and supplementary files (Rummagene). Names were converted to human gene symbols, whatever the organism studied; row order is not kept.

Genes (1311): TMEM138, OPCML, ZNF891, AAK1, MPC2, ZNF563, ABCG2, SBF1, HGFAC, HAUS1, EMP1, GIPC1, MAPK8IP2, HVCN1, PGAP1, ASNSD1, ATF7IP2, KCTD13, PCYT2, CNTN3, NFE2L2, PCDHA13, RHOBTB3, NDUFS1, DOCK8, CAVIN3, PTPN12, CYP26B1, C1QTNF4, FOXO1, BCL2L2, ADGRF5, FASTKD1, INTS6, ZC3HAV1, ZNF334, LRRC53, FER, TAF1D, DOHH, GDI1, KLHL41, ZNF514, PON2, NBPF11, PBX4, CFAP70, APBB1IP, LRRC8D, BCDIN3D, HAS2, WDSUB1, GRHL1, EVI5, OLR1, PPARA, R3HDM1, CDH5, GOLGB1, PSD, ENO1, APBB1, PLCB2, FNBP4, NUDT16L1, MAP3K19, ESAM, ZNF585B, DCN, CCDC88C, C2CD3, POLR2A, CEP19, ITGB4, FGF10, SHOC2, TET1, SNX31, EIPR1, ZNF146, PCDHA2, PI16, LAMTOR4, INVS, MATK, PLCG2, CPNE3, BCAS2, PIAS2, ZFAND1, PDXP, DHRS3, TXNIP, RPAP3, NOC4L, PXDN, RNF125, PLCG1, DCXR, RFTN1, IL10RB, KLRC3, UTP6, TACR3, CCDC80, TMEM273, STK38, ATOSA, ANGPT1, KIF6, SMAD5, COBLL1, BACE2, DBNDD1, PTGES2, N4BP2, RTL8C, MAGI2, CHST9, PPA1, NT5C3A, BTBD7, IRF2BPL, SIPA1L1, ZNF608, FSCN1, SPX, HYDIN, PRELID3A, AFF1, VIT, WFDC1, CRH, MNS1, CFAP47, CFH, WDR70, FAM161A, ZC3H12C, ST6GALNAC3, ABI3BP, SLC9A9, SLC60A2, CDC42BPA, ATP9B, KCNQ4, EXPH5, C5AR1, RAMP1, ZNF428, ARL2, BIRC3, SSBP2, PURB, SELENOF, TRMT11, TGFBR2, CHGA, SCLT1, LRRC8C, FKBP8, SCN1B, IRAK1BP1, CBX7, CFAP418, CTXN3, CXXC5, OTUD4, SNX9, ANAPC11, STX1B, MLLT11, TMEM240, ATP11C, EFNA3, CBR1, NEO1, ANLN, CCDC124, LINS1, ZNF605, ZNF669, DIPK1B, TMEM158, PCDHGA6, NSL1, TAF11L6, PTPRN, MC4R, ABCB1, ZNF665, ZNF143, ZFYVE16, TUT4, CHMP1A, NAPRT, SHC3, OMD, LY96, ACP6, MMP17, MINPP1, TET2, ARHGAP29, SLC43A1, COPZ1, KIAA1958, SMC1A, CALM3, ZMYM5, CFAP36, STMN3, MSTN, HHIP, NNAT, APOD, UBE2G2, NAA38, PSMC3IP, ST8SIA6, ELOVL1, ICE2, SLC33A2, GNA13, ITPKA, MOBP, CCDC148, SYT5, MORN4, ZBTB41, NOXA1, SLX4IP, SLAIN1, ADIRF, INKA2, SDC3, PARP12, IGFBP2, PHF3, AK5, TIMM17B, MAX, ZSWIM1, SEMA3D, TMEM216, GPR34, HSD11B1, PIGM, MLXIPL, PTPN13, MED12, ZNF26, LYVE1, TUBA4A, GOLGA7, SHD, SCO1, TMEM26, S100PBP, GNG12, GPX4, GPC4, TAF5L, DKK1, CCDC85B, CCDC14, DOC2A, TRIM59, FAM234B, CASP8AP2, NPC2, MYBPC1, CCDC169, CPED1, TSC1, EMC10, ZNF678, ANG, ATP6V1C2, S100A6, KANK1, USP7, COX11, SLC16A1, MDH1, CAMK2B, ZNF182, CIMAP3, R3HCC1L, CCDC160, MLLT3, MCRIP1, ATF7, WWP1, CAB39L, AEBP1, MAML1, VWA3A, KATNIP, STON1, MUTYH, TNC, LDOC1, TRIM13, FBXO2, ZNF660, SPAG1, SOD1, C10orf90, TBCCD1, EMP2, DHCR24, MLIP, RIT1, CLK1, LRIF1, CBLB, SNAPC1, SEC31B, NFAT5, CNTLN, TTYH3, SLCO1A2, COQ6, SART3, ERCC5, CCDC82, TAFA2, PRPF39, EMCN, ADA2, TRA2A, LPAR6, SOD3, OTUB1, ELOVL7, KAT6A, SLC4A1AP, DENND4C, FAXDC2, ITSN1, RFTN2, ADPRM, METTL18, NGRN, PARP4, ST7, ATG7, LIN7B, CRYZL1, NCBP2AS2, ECH1, SLC25A22, RAB7B, EPPK1, UBN2, CDC14A, ZNF8, EP400, ZNF136, MAML3, PLN, LMTK3, CMC4, UNC80, CEMIP, PIN1, BMERB1, PRR16, FAM107A, ATP10D, CYP1B1, ADCY2, ARFIP1, STOML1, CCNE2, PWWP2B, DUSP3, GCNT4, NPY2R, EHD3, ZNF226, LYPLAL1, ZNF610, TMEM179, BAZ1A, EIF2B4, TRIM4, LETM1, TEP1, NDUFS5, ZNF83, NOSTRIN, IL1R2, SLC27A6, NPR1, PAIP2B, CEP112, TMEM229A, KCNAB2, ZNF708, PLP1, TMEM208, CEP162, CEMIP2, FXR1, ZNRF1, FAM171B, STOX2, SLC52A3, OCLN, ZNF322, RAB39A, IL3RA, CCNYL1, DNAJB1, EPN1, NUP205, ANXA6, MEIS3, ABCA9, PLB1, FAIM, HIF1A, RHEB, RGL3, SNN, ANTKMT, TEAD4, THEM4, LEF1, UNC13C, ATAD2B, SNCG, PLAAT3, BAIAP2, TRIM52, ZNF654, PIEZO2, HUS1, PCDHA12, DIRAS2, UROD, RNF220, C12orf75, COX7C, ZNF573, DHRSX, PDPR, GPR4, CAST, BMAL2, PFKM, AP3M1, SST, SAMHD1, GDF10, CTNNA3, ZNF532, EXOC6B, PGM5, TRAPPC5, GAPVD1, SCAF1, RPA4, DCAF17, TMEM220, HPCAL4, SCD, GPS1, TRIM64B, RAP2B, MAML2, TM4SF18, APOO, PRXL2B, PTMS, NDNF, ZNF677, BLOC1S1, NCKAP5, DST, HOXB3, ELF2, FUT9, FRMPD2, PTPRN2, SLC14A1, PPP1R3F, SLC25A29, SUMO3, CLEC2D, CACNA1C, CACNB1, CPNE5, REEP2, ATM, TBX3, TAPBP, C7, PLPP4, FDPS, TMEM106A, LIMK1, GTF2H4, STUB1, SOWAHA, STON2, HAPLN4, DGCR2, DBT, ZSWIM9, HPGDS, PPP1R15B, ARHGAP15, ATP5MGL, CADM4, IGSF6, EXOC6, SNCB, EGF, MRFAP1, WDR49, ZNF555, ZCCHC2, KBTBD8, DSCAM, ITPRID2, LRP2, C9orf78, DNAJC5, PIGP, NCAN, NUDT14, DNAH7, ECSIT, AGPAT4, PLPPR1, TGDS, BAG1, FERMT2, OR2L3, PKIG, EDNRA, ATP13A2, PVALB, CORO1A, CHCHD1, SNRPB, DENND6A, TUFM, CHLSN, TRAF5, BTN3A2, LTBP1, CCDC15, ZNF844, DONSON, EPB41L4A, DRD2, DCDC1, PI15, CRIP2, ATP6V0B, GCLM, CEP126, RNF138, NFATC3, JPH4, PROM1, LRRC4C, FASN, TNS2, AP4S1, UBP1, ZFR, HSD17B13, C4orf50, RPRML, ALMS1, EAF2, CAMKMT, ZNF587B, PIANP, NPTXR, ZC3H8, PNMA2, MPHOSPH9, ZNF154, NOP14, BRSK1, MIPOL1, TEX15, PSMD7, DGKD, COPRS, ABCC9, IRF8, ANAPC10, ATP5MC1, GLRX3, LZTS1, CDC14B, GABRG1, CAMK1, DOCK10, ADORA1, TAGLN3, NFKBIZ, RAB3IP, SENP6, PHACTR4, SGK3, NDUFS7, ZNF567, ZNF70, ZNF558, LAPTM5, CDK5R2, DIAPH2, SOS2, ROCK1, SLC16A4, TMTC3, NEB, LZTS3, TMEM144, CCNB1IP1, TREM1, ZNF577, PAWR, TGFB2, CDKL3, PNRC1, ARMC12, BICRAL, COX8A, SNRNP48, CARTPT, TMEM178B, PCDH11Y, PRRT2, TEKT1, ZNF229, BDH1, CDKN2D, TPK1, ASXL3, SH3GL1, MYCT1, KLHL32, DEPTOR, RBM3, FMN1, BET1L, CD99L2, SLC22A5, LRP11, TMEM135, POLG2, C12orf57, NXPE3, CLTA, SCAMP4, LRRFIP1, EPG5, ADGRL4, PDS5B, ZNF283, IFNAR2, MANEA, CCDC121, UGGT2, ZSCAN16, ZNF354A, TOX, LRRIQ1, RNF130, PCSK6, ITM2A, MDM4, GPR160, SELENOP, PCDHB7, CPLX1, LYST, CTXN1, IDH3B, HS6ST1, CSTPP1, ZNF44, MAGEE1, RAI14, HAUS6, IER5, CLIP2, FLI1, NRSN2, CFAP206, AURKAIP1, CCDC152, ZNF510, GPR37, C3orf80, ADAM10, STAT5B, ANO6, COLEC12, PTPRS, ZNF300, CNEP1R1, ACSL5, CHP1, PCDH8, KDM4C, MORC3, CALCOCO2, TGFBR1, RAB3A, ADAMTS9, CCDC66, DENND5A, ABCA8, THAP1, PRIM1, MMGT1, RPAP2, GPC1, THSD1, CX3CR1, ESCO1, VPS54, YJEFN3, SNTB1, MIEN1, CFAP96, UBTF, NR2E1, TASOR, AOAH, KIAA0586, SRSF5, GRAMD2B, NDUFS6, ERBB3, ZNF148, PCSK1N, COX7A2, CHI3L1, LRRC47, FIRRM, USP25, SLC38A5, FRG2C, BAALC, MYO15B, PTH1R, VGF, AKT2, PROSER1, RBL1, TSHZ2, PIBF1, LRRFIP2, PXK, ITGB1BP1, RNPC3, GUSB, KANSL1L, SYT14, SLC26A2, AGO3, SLC40A1, HFM1, MYEF2, ZNF638, GNAO1, PAK2, SLC25A21, XRN1, TOLLIP, CST7, SMC5, COMMD10, MBOAT2, ST6GAL1, CIMIP6, RNF126, MGAT5B, TWF1, FAP, OR2L13, HDGF, ANXA1, CXCL5, RSU1, CCDC106, PIP4K2A, DUSP8, ACKR3, TRPM7, DCTN3, RANBP3L, FCGR2B, RHOQ, GAB2, NDUFA13, ITGB3, MSH4, CASP4, SBF2, PKM, TMOD3, MYOM1, SOS1, LAMA2, MFAP3L, SGPL1, COL24A1, IL18, PNMA6A, CCDC18, FRMD4B, CLSTN3, MRFAP1L1, MOV10, TAB2, KCTD6, NUTF2, POC1B, ZNF432, PHTF2, POLR2E, PA2G4, FIGN, SULT1B1, SOD2, SPOPL, ARF5, USF3, UCHL1, ACO2, NDUFA2, GVQW3, METTL26, RBMXL1, POLR2F, LRIG3, BHLHE40, PLPPR2, DIPK2A, ATP6V0C, TPRG1L, SP1, FCHO2, FAM50B, NDRG4, NEMP1, MLF2, TASL, ZDHHC6, ITGA6, USP28, NUSAP1, CENPC, TLR4, MED13L, FGD2, TEX9, ZNF225, NIPBL, GNB2, CAPZA2, ZMAT1, COG7, PDK4, GAB1, SV2C, ZBTB20, NDUFC2, MARF1, ADCY4, STARD8, CFAP210, TCF12, E2F5, PCDHB9, GLRX5, ABCA1, KIAA1328, PDZD4, NFIB, MTRF1, BAG2, CCP110, ARHGEF6, HHEX, ZXDC, PPP2R1B, BBX, ZNF644, SLC22A17, PGAM1, ITGA1, RBM7, LY6H, ZNF391, LYG1, ADGRG6, TCEAL3, ASPN, JPT2, IRGQ, MORC4, USP31, HMGN1, ARNT, POLRMT, RAD23A, ATP2B2, DYRK3, SYNPR, ATP11B, ZNF565, ZC3H14, RASGRP3, GINM1, STK17B, SENP1, KIAA0825, ZNF680, SFXN4, KIF13B, SLC26A8, TUBD1, C21orf91, CRB1, USPL1, ZNF501, FOLH1, PNMA3, ZNF132, FAM135A, NOL8, NCDN, COX7A2L, CEP43, CERS2, SLC25A6, RESF1, FAR1, PAX6, VEZF1, LPAR1, PLGLB2, PHC3, DERL1, OMA1, NDUFB6, MAP3K8, DUSP16, VPS51, HES5, C2orf76, ZC3H7A, ENSA, KDR, ATP6V1G2, USH1C, KLKB1, INTS8, ATF2, IGFBP3, JRK, NDUFA3, EXOSC6, CEP192, ZBBX, BAZ2B, GADD45GIP1, PAPOLA, CEP95, SCAMP5, PDHB, GCNA, TSPYL1, HPCAL1, APOOL, UNC5C, ATPSCKMT, LY6E, ARHGAP21, NDUFB9, BEX3, FOXP2, ZBED11, CPAP, GNB1, RECK, THOC1, B3GALT9, TDRD6, ARFIP2, SIRT6, NEURL1, FAM131A, GXYLT1, LCA5, RTP5, CNOT4, CCK, CCDC112, ISG15, ATP6V0E2, USP49, RRAS2, REP15, NAT14, FLT1, PCK1, BIRC2, VWF, NDUFB7, GMNN, EPS8L2, ERCC6L2, ZNF117, PPP4R2, FRYL, MAN2A1, CPT1B, GOLGA8O, PRRC2C, IL6R, UCKL1, C1QL2, ADAM28, ENPP2, MID1, RCL1, PPP4R3B, ZNF580, DPF1, C2CD4C, POLK, CP, PCM1, TMEM160, SDHA, MDGA1, TBX18, IQCJ, RAB11B, RAB40B, TOMM20, MAP2K2, MPZL1, CCNA2, DIP2C, FAM114A1, ANKRD33B, UNC119B, FNTA, ENKUR, NFIX, AAMP, NUP155, MTERF2, JMJD1C, DDX6, SKIL, ZNF808, CDH19, TMEM123, AFAP1L2, SLC8A2, GSTP1, FBXO5, TTC21B, KCNK2, ACOT7, CNOT6, PET117, KMT2C, DIP2A, ZFP37, CEP104, CHRM1, HSPA4L, PPP1R14C, PRIM2, VWA5B1, VNN1, ZNF786, CCND3, RAB5C, PCDHB13, ZNF433, ZNF782, BLNK, PRTG, OLFM1, ARHGDIA, TRIP11, PRKD3, RGS5, EEF1A2, LAMP5, IDH3G, NAP1L5, ZNF281, ELOVL5, CPLX2, NUP88, CHPT1, ADRM1, USP45, CNOT6L, MSANTD2, ATP5F1D, PMAIP1, IFI6, CCDC85C, TOP6BL, KMT2A, FBXO44, VSTM2L, NAV3, SPATS2, NUDCD3, CCDC7, RFX7, GNPTG, GULP1, MYCBP, DNAJB4, MAP4K5, PENK, LRP2BP, SNRPA, PLEKHH1, ASPHD1, PARD3B, FBLL1, FBXL15, DCLRE1C, DYNLL1, KRCC1, SLAIN2, DBI, VCPKMT, BAG3, PALLD, CMKLR1, TRAPPC2L, P3H1, REL, TBC1D8B, ATP5IF1, BBLN, CD93, M6PR, MYT1, TFPT, AASDH, FCGBP, SUPT20H, LCNL1, NLRP1, DTD1, FAM228B, TSGA10, HSPA6, P2RX7, PURA, TRIQK, ANP32B, FXYD7, EVI2A, APOE, HTR5A, RNASEH2B, NBEAL2, TMED5, NOMO1, SH3GLB2, ELF1, SRRM1, ZNF354C, RNF112, XYLB, PFDN2, CSNK1D, APLN, COX10, KCNJ4, ICA1L, CATSPERG, TNK2, MSN, SPICE1, LMO2, AKAP9, PPP2R3B, SPATA6, FABP3, SP140L, SLMAP, UBA6, ADGRA2, ICAM5, MOSPD2, MEF2D, CLTB, KRIT1, SEPTIN10, STYXL1, KCNH8, ZMYM1, PDLIM1, G2E3, LRRC23, HYCC1, RASD1, NGLY1, LIAS, DOCK7, NIPSNAP1, NCOA1, PTPRF, SENP7, HNMT, MAPKBP1, APOL2, DNPH1, CSF2RA, NDUFA7, OPALIN, LSM14A, RHBDD2, MRC1, DIPK2B, ARMC9, ABCA10, COL23A1, QSER1, TPGS1, PLA2G4A, ASPNAT, PDCD5, CFAP410, NKAIN4, ZNF250, IPO13, NR2C1, AKAP19, CEP295, SLC17A7, FA2H, CAPN3, ANKRD18B, S100A10, CFAP54, TWF2, NHLRC2, ZSCAN26, LENG8, PIERCE2, DMTF1, PIM3, DRC2, ZNF121, CMTR1, ERI1, ZNF224, LIPT1, DRAM2, ZNF211, ZNF582, GPBP1, NUFIP2, MARK3, SUMO2, TTC14, EPDR1, LRATD1, CHRM2, FCHSD2, PET100, LPAR3, HRAS, PSMC3, SYCP2, NUP210, LRRD1, SLC2A13, CFAP43, ELK1, ACTN4, SELENOT, TMEM258, TLR6, GUK1, P2RY1, RUBCNL, PDS5A, ZNF836, CX3CL1, EVI2B, UBXN2A, LSM4
Column: 401_2026_2981_MOESM1_ESM.xlsx-E4_vs_E3_LB-_L23-Gene

Genes (1295): NOL8, ERCC6L2, NFE2L2, ANKRD12, NDUFA13, ARHGDIG, UCKL1, NEUROG2, XRN1, F11R, CRB1, RNF220, NAP1L5, ADGRF5, CHAD, MAML1, SLC33A2, SULT1B1, R3HCC1L, REEP3, ACSL5, SHC4, SNCB, IL6R, MAML2, TEKT2, SELENOT, SLC43A1, C8orf88, LRCH1, CCDC59, CEP112, ZSCAN26, SLC19A3, CD84, TRAM1, JADE3, PPM1A, CNDP1, ACAA1, FMNL2, MOG, TAGLN3, ARRDC4, NBEAL2, ST6GALNAC3, PMP22, ZNF610, ADAM10, ZNF391, GABPB2, ZNF227, JRKL, TYW5, LRRFIP2, DIP2A, TMEM178B, ENSA, DUSP10, CENPX, CTXN3, LDOC1, C2orf76, CALM3, CDK6, FAR1, PRELP, SERF2, C9orf78, MIEN1, HACD4, POLK, LRIG3, S100A6, ZBBX, BACC1, PPP2R5C, FA2H, RASGEF1B, APOL2, TGFB2, CADM4, LRRC47, NUCB2, PGM5, C21orf91, CCNYL1, NEDD4, PRKD3, ZC3H7A, SUV39H2, SENP6, DCN, WNK2, HUS1, PNMA3, DCTN3, HAUS6, GALNT9, SCGB1D2, ATP11B, POC5, MED13L, TEP1, C4orf50, PA2G4, CTNNAL1, PPARA, PET100, BTG3, CCNG1, MATK, LRRC8D, ISG15, STXBP4, NPAT, PLP1, CCDC122, MTUS1, LRRC3B, KATNIP, TBC1D31, CCNA2, GNPDA1, ZNF883, RNF126, ABCA9, RHOQ, PON2, REEP2, CHPT1, TUBA4A, SNRPA1, IMMP1L, RIMKLB, HPCAL4, MCRIP1, TCF12, TAF5L, CCDC85B, CDH19, OPALIN, PLEKHH2, UNC13C, RBP7, SLC50A1, EP400, KIAA1549, VWA3A, NPDC1, CNMD, CCK, ZBTB25, ZNF280D, ICE2, WDR49, ATP10D, COX7C, PPA1, RASGRP2, KCNA2, FOXP2, SAMHD1, FNBP4, SASH1, DHCR24, OMA1, PHF3, RNASEH2B, SLAIN2, CCDC92, MAP4K5, ZFYVE16, MYL12A, SHLD3, SNN, C5AR1, NTRK3, KIF6, INKA2, LRP2BP, MEIKIN, NUTF2, SUMO2, KCNH8, ZNF428, CBLB, DIP2C, PSMC4, DNAH14, ARFIP1, BAALC, ZNRF1, SMC5, DBT, ESAM, NDUFA12, COL5A2, APOD, SOS1, NSD1, GIPC1, HSPA6, FBXO25, RNPC3, PTGER4, OLR1, PAK2, RFX4, PGAM1, LEPR, BACE2, PLEKHF2, PCDHGA6, CNOT6L, NAPRT, ZC3H8, POLE3, SGK3, MATN2, GPR37, SYPL1, IRGQ, RNF112, BTBD7, SLC22A5, CCDC183, SRRM1, DYNC1I2, DMTF1, ACSM1, SAE1, DEF6, MNDA, G2E3, UBN2, ZNF532, LRRC69, LRRC37A3, FAM107B, P2RY2, BAZ1A, COL5A1, ZC3H14, KLC2, CCDC184, CYP2J2, S100A10, IER5, GNG11, ATP5MC1, IQGAP1, FRYL, ZFP37, ANKRD9, CFH, ENPP2, ROCK1, ENKUR, LAMA3, AP3M1, ARHGAP21, SLC9A9, MEX3C, DENND5A, CDK19, FAM228B, EMCN, FCHSD2, UCP3, CFAP97, MOBP, NIPBL, MOSPD2, CKS1B, TEX2, FBXO30, EPB41L4A, PTGES2, TBC1D12, ZNF608, TMEM63A, CASP4, KCNT2, SOD2, TMEM208, VPS18, ATP7A, GPX4, NGRN, RIN3, ELF2, NAA38, SRGAP1, CEP295, BMP8B, BRSK1, CNOT6, C12orf75, SYT5, PIEZO2, KIF13B, TTYH3, FCGR2B, SLMAP, AFAP1L2, ERCC5, TNFAIP8, NCDN, IDH3A, ABCB1, BAG2, POLE, ST13, APBB1, PCSK1N, SLCO2B1, SAMSN1, TXNIP, USP25, MARF1, TCP11L2, MARCHF2, MGP, UNC5C, MIPOL1, RGL3, AOAH, FBXO2, DOHH, DENND6A, NMNAT1, S100A12, PIM3, ANKRD6, PDE3B, ACAT2, CLIC2, DYNLL1, GFOD2, SHLD2, FOXO1, NKD2, SELE, CALCOCO2, VPS51, MAGEE1, RAB3A, ZBTB7A, CIMAP3, GDI1, CYTH3, EFHD2, CD99L2, KIAA1328, MLF2, EMSY, ARID2, JAKMIP3, SCAMP5, USP31, CD86, SLC16A1, TSPYL1, MCTP2, REP15, EAF2, NDUFS2, DPY19L4, BLNK, CCDC80, QSER1, CDKN2D, BHLHE40, HNRNPLL, KLRC3, SENP1, TAS2R4, MPZL1, ATP5F1D, SCAF1, FOLH1, USP28, TMTC2, FAM171B, FKRP, DIAPH2, SFT2D2, ALDOC, ZNF316, FNTA, SNAPC1, SNAI2, PATJ, PREP, KIF19, PLGLB2, ASCC2, KCNC1, ELOVL7, ECSIT, DTWD1, ACOT7, EEF1A2, TCEAL3, LRRFIP1, CLEC9A, GFOD1, PRXL2B, ADA, FKBP8, TPGS1, ST7, TUT4, FASN, VPS54, DUSP16, PRRC2C, ZNF322, NUFIP2, SLC22A17, RAPGEF3, SYT2, NDRG4, SPATS2, SMIM30, SLC2A13, RTL8C, EIF2B4, ZNF644, MRC1, IL16, CARTPT, TSHZ2, SP3, MYO18A, METTL23, STON1, CDH5, ZNF501, CPED1, BCL2L2, EXPH5, EVI5, NEO1, MLLT3, STOML1, CHAMP1, TRIM59, ATP9B, LAMB2, ZNF132, CFAP96, CTNNA3, ZXDC, SLC52A3, TOLLIP, KDM4C, IRF2BPL, NHLRC2, RASD1, PLCG1, ORC3, SFPQ, PURA, FN3K, ANTKMT, UBP1, RLN1, INTS6L, THAP12, ZFR, CTNNBIP1, HRAS, SCAND1, HSPA12A, RHBDD2, SMAD5, CLK1, TMEM160, STX1B, AURKAIP1, ZNF70, TRPM7, EPDR1, NPTXR, CASP8AP2, RFTN1, TRIM4, FDPS, TULP3, SDC3, CCP110, CEP43, TMEM144, RAB3IP, PPIL4, SH3BP5L, LIMK1, FXYD7, CLTB, TET2, PPP2R5A, UTP6, KCTD6, CENPC, BBLN, GABRD, FAM234B, ZNF285, PTPRN, MDH1, TBPL1, DOCK8, PAIP2B, GSTP1, KLKB1, PIK3C2A, EFCAB6, SMARCE1, NPNT, ATP6V0B, TMTC3, STRAP, THSD1, REL, KAT6B, CPNE3, LRRC23, MFAP3L, CHLSN, BBIP1, NLRP1, ZNF667, HTR1D, NAT14, UBE2I, STYXL1, BCL6, PLCG2, KBTBD8, HAPLN4, CLSTN3, ANLN, LENG8, SAXO2, RIDA, GARIN1A, ZNF44, PPP2R3B, ITGA6, CEP104, GPR19, CHGA, FASTKD1, PARD3B, CHP1, ENTPD4, MTLN, ZNF677, SELENOF, GPR4, CFAP276, ITPRID2, ZNF630, TEX9, CCNE2, POC1B, ZNF229, SLX4IP, ZSWIM9, FAM131A, GADD45GIP1, PGAP1, ATAD2B, ZBTB41, ELK4, RPRD2, SIRT6, IFI6, NPY2R, DSCAM, PDXP, DCLRE1C, TRIP11, ZNF143, ARB2A, GPR34, SCN1B, LYST, LSMEM1, LRRC66, MRFAP1, MAP7D3, BAZ2B, PCSK6, ACSL6, NT5C3A, LMO2, ARL2, SGMS1, CMC4, ANAPC11, TPRG1L, NR2C1, C3orf52, STK38, ECH1, PSMD9, MORN4, SNTB1, PLEKHH1, NDUFB7, ARHGDIA, CPLX1, CEP192, COX11, PPP1R14C, ORM1, BIVM, ZNF354A, FGD2, ZFX, ATF2, ARHGAP29, TMEM179, ACTL6A, AP4S1, SLC4A1AP, SNCG, RRAS2, ZFHX3, SUCO, UCHL1, ZMAT1, TTPA, CEP95, PAPOLA, SORBS1, RNF169, OMD, KCNAB2, AK9, PRPF39, RBMS1, MRFAP1L1, TMEM35B, TP53INP1, FLI1, ABCA6, TAFA2, ANO6, IL1R1, NR2E1, ANGPT1, STON2, FBXO44, MORC3, PRDX2, RASSF10, AK5, TWF1, RBPJ, EIF2AK1, SRP72, ZNF117, PET117, TSC1, PLPPR1, NHS, TRAPPC5, ITGB4, CETN3, EXT1, MGA, CRACR2A, TFPT, ZMYM1, ST18, MFAP4, CEND1, TAB2, ZNF654, TAF11L8, NEB, RAB11FIP5, DHRSX, ELOVL5, KMT2C, ADAMTS9, AVIL, VCPKMT, PELI3, PHC3, SYNGR1, CNOT4, SNRPB, ATP5IF1, DNAJB1, FCGR2A, PCDHA13, JPH4, ELF1, SLC35D2, CCDC124, INTS3, ARMCX3, VN1R1, PDCD5, MSTN, ADRM1, DRC10, ABCG2, HEPACAM, EVI2B, HHIP, HNMT, ITGB1BP1, ETNPPL, NDUFS5, ACO2, HTR5A, BCL2L11, NDUFS1, UBFD1, MSH4, PSAT1, HYDIN, FAM227A, POPDC1, ANK1, CTBS, ZSWIM1, SPATA13, EXOSC6, CYC1, LRP2, DIRAS2, DIPK1B, HCN2, NRSN2, CPLX2, CAMK2B, CERS2, CBX7, CP, NDUFS7, FERMT2, PROSER1, NEDD1, FXR1, HMGN1, MINPP1, TUBD1, MLLT11, TGFBR2, HPN, NPC2, DOC2A, SEC31B, CDC14A, COMMD10, RAC3, ZNF334, CX3CL1, OTUB1, CHMP1A, MAPKBP1, RFTN2, DBI, CALCRL, HSD11B1, P2RX7, ZNF217, PPP2R1B, CEACAM19, SDF2, ZNF577, MGAT5B, PSMG3, PTPRB, FLT1, ATP13A2, VPS13C, GLRX5, PHF21A, PIBF1, MDM4, BBX, LLPH, POLG2, WDR70, LYNX1, MARVELD2, RALYL, CNTLN, NCOA1, NEMP1, NEFL, RNF125, FRMD4B, SST, DNAH7, CSTB, MAGI2, MED13, SERPINF2, KRCC1, ZNF782, PCDH8, SNRPA, PTAFR, BORA, ASPNAT, AEBP1, ATP6V0E2, SHD, EHD3, APOL4, CCDC82, ZMYM5, HES6, RFX7, TPK1, IRAG2, SPICE1, CAPZA2, ZNF836, FBXL15, TMEM138, SOD1, RHEB, TMEM229A, ANKRD49, VAPB, SOS2, NUDCD3, HVCN1, CLTA, ADCYAP1, GPC1, PNRC1, FBLL1, MSN, KLF9, TMEM87A, GUK1, PRELID2, BCDIN3D, TESK2, ITPK1, GIN1, SKIL, PNMA8A, DDX6, SLCO1A2, CDC14B, ZNF582, N4BP2, CTSH, TFEC, NDUFA2, MOV10, SPATA6L, CDH9, ESRRA, ZNF514, CYP7B1, CHD1, FABP3, HS6ST1, FER, RGS5, TNS2, ATM, UGGT2, TIMM10B, STMN3, LAMTOR4, ABCA1, VNN1, TBX3, PXK, RAD23A, TMEM165, CFAP70, RALGDS, LRATD1, ATP2B2, PARP12, VMA22, ZNF211, R3HDM1, RMDN2, MTRF1, DHRS3, ANAPC10, TPPP3, DXO, ZNF638, VAPA, RNF130, ABI3BP, SYCP2, CCDC14, PSMC3, PCM1, KANSL1L, RSU1, INTS8, IL18, RAMP1, ZBED11, SGPL1, THAP2, REV3L, VEZF1, GOLGA7, ELK3, JPT2, GNA13, SFMBT2, LEF1, CYP1B1, LYVE1, OLFML2B, TASOR, ATF7, VSTM2L, BDH1, BRINP3, PAX6, SEPTIN10, GMNN, MLKL, GNB2, PLPP4, COX7A2L, BMERB1, B4GALT4, ZBTB49, CCDC121, NFATC3, GULP1, CLEC2D, DBNDD1, LPAR6, ABCE1, DCP1B, BIRC2, NOSTRIN, ZNF136, TSGA10, HYCC1, JMJD1C, ANXA6, APOO, INTS4, CAMK2N2, PTPRS, NNAT, PHTF2, PRRT2, AGPAT4, CSRP2, COBLL1, DIPK2B, CFLAR, KCNJ4, FAM114A1, NDUFC2, POLR2E, GAB1, TMEM123, ABCA8, ZC3H12C, CALY, HBP1, UBE2G2, FRG2C, COPRS, CFAP410, ZNF146, CCDC7, AKAP9, EVI2A, SCN9A, USP49, ADGRL4, GPX3, PIN1, PDLIM1, SPOCK2, ABCA10, CD22, RBM26, CYP26B1, PTGS2, MID1, ADORA1, CABLES1, BCAS2, ADAMTS4, BCL6B, S100A8, PTCHD1, FSD1, MPHOSPH9, ST8SIA6, NPC1, ITGA10, AFF1, CLIP2, CACNB1, SLC16A9, MAPK8IP2, ARFIP2, IDH3G, NSL1, ZNF260, NDUFB9, KCNS1, ATP6V0C, PMAIP1, ZNF8, CHCHD1, SEMA3D, IL10RA, SYT14, METTL22, SLC60A1, ACKR3, ABCC9, C3orf62, STK17B, KIF20B, ADGRA2, EPCAM, NAPG, DOCK10, MUC5B, NDUFS6, ARHGEF17, CFAP36, WDSUB1, GINM1, MAX, PCYT2, SMC1A, METTL26, CMKLR1, LZTS3, LY6E, MYEF2, FZD6, RBL1, ZNF510, BAIAP2, ATP8B2, PNKD, SART3, STUB1, UBXN2A, GNPTG, MYOM1, MLIP, FUT9, TNFRSF11B, DGCR2, FAM161A, COX8A, RPRML, NDUFB6, SULT1C4, C12orf57, SMG1, SH2D5, LGALSL, SLC40A1, RANBP3L, MPZ, PTH1R, SLC38A5, FOXJ2, TSPYL4, POLR2A, SLC26A2, BEX3, TMEM141, PJA1, OPCML, SLC14A1, ZNF844, SNW1, TRA2A, HYAL2, SRSF5, MIS18A, MAP2K2, INVS, GRAMD2B, ANXA5, RAB11B, VAMP1, RBM3, DNAI4, SLC25A6, POLR2F, TNFAIP3, BAG1, PPIC, SPESP1, TLR3, SUPT20H, STXBP3, MAN2A1, COLEC12, DIRAS1, PALLD, PARN, ATOSA, SP1, TGDS, PTGR2, AAMP, ARF5, LRCH3, SETD6, ACAA2, PVALB, WDR27, FAM135A, MITF, RUNX2, TMEM258, MDM2, CHI3L1, PLAAT3, ZNF69, CEMIP2, PCDH12, ATP6V1G2, SPX, GPBP1, TEX30, VWF, PICK1, ACP6, FAM177A1, RAB5C, ZNF83, FYN, HDGF, UQCC3, FBXO7, LYPLAL1, GAPVD1, ANKRD18B, MAML3, MARK3, TMEM63C, LPAR1, PDK4, SLC16A4, TRNP1, UPF3B, MPC2, NSMCE2, LMTK3, CTBP2, OCLN, COPZ1, PTPN12, VCAM1, KLHL32, ZNF148, ATF7IP2, LCORL, CXCL12, LONRF3, KIAA0513, LPAR3, IL10RB, PNMA2, LRIF1, CCDC106, KIAA1958, NGLY1, FCF1, S100PBP, PDPR, DST, ASPN, NYAP1, ITGA1, PFKM, ZNF605, KIAA2012, TUFM, OR2L3, PSMD7, GMNC, KY, AEBP2, MAP3K8, GNB1, CLIC4, RHOBTB1, EXOC6B, SLC25A22, COMMD2, DNAJC3, ADCY2, KAT6A, IKZF2, COG7, ATXN7L3, PHACTR4, CDKL3, NOMO1, ANP32B, CBR1, ATXN7, DNAJC5, NUP210, GAB2, IDH3B, PDS5B, DTD1, IL3RA, ZNF558, PNMA6A, TRIM52, GNAO1, TAPBP, DNPH1, RAI14, ZNF462, IDH1, PPP1R3F, HAGHL, STMP1, GDPD2, CLCA4, CEP126, NEFH, LRRIQ1, IGSF6, EMP2, SDHA, BTN3A2, IFNAR1, SNRNP48, SRRM5, GNG12, SV2C, MIA, TTC14, EPN1, CCNB1IP1, ITSN1, CPAP, ERBB3, FAT4, USF3, SPAG1, PCDHGA2, TLR4, CAPN3, SLAIN1, SP4, SLC6A9, CEBPG, NFAT5, RIBC2, MBOAT2, FAXDC2, ZNF354B, AGO3, TWF2, CALHM6, RBMXL1, ZNF226, LPAR2, ITGA2, NFIB, CMTR1, DUSP3, PLXDC2, FBLN7, GCNA, RNF138, IRAK4, NUDT14, ALMS1
Column: 401_2026_2981_MOESM1_ESM.xlsx-E4_vs_E3_LB-_L4-Gene

Paper: PMC12835040 (part 2 of 6)
